Paper: PMC8270984
Gene lists read by software from the paper's tables and supplementary files (Rummagene). Names were converted to human gene symbols, whatever the organism studied; row order is not kept.

Column: 41405_2021_Article_81.nxml--Gene_s
Caption: Taurodontism has been associated with several genetic conditions listed in Table **1**  Genetic syndromes in which taurodontism has been documentedAMELXDLX3Trisomy21EDATP63EVC, EVC2IDUAALPLOCRLARSBunknownCausative gene not identifiedGJA1RUNX2 duplicationCOL1A1COL1A2Several genes involvedSATB2RAI1hemizygous deletion of 4p16.3
Genes (13): ALPL AMELX ARSB COL1A1 COL1A2 DLX3 EDA GJA1 IDUA OCRL RAI1 SATB2 TP63
